Paper: PMC11726019 (part 1 of 2)
Gene lists read by software from the paper's tables and supplementary files (Rummagene). Names were converted to human gene symbols, whatever the organism studied; row order is not kept.

Column: cd-24-0286_supplementary_tables_s1-s13_suppst1.xlsx-S6-Unnamed_1
Genes (103): ALK, ARID1A, ARID2, ATM, ATXN7, AXIN1, AXL, BCL2L1, BCOR, BRD4, BRIP1, CD276, CD79A, CDH1, CDKN2A, CDKN2C, CIC, CREBBP, CSF1R, CTCF, CYSLTR2, DCUN1D1, DICER1, DOT1L, EIF1AX, EPHA5, EPHA7, ERBB2, ERCC2, ERCC4, ERF, EZH1, EZH2, FAT1, FGFR3, FLT1, FLT4, GAB2, H1-2, H3C10, H3C3, H3C8, IKBKE, IL7R, IRS1, JAK1, JUN, KDM5A, KDM5C, KDR, KMT2D, KNSTRN, LATS2, LYN, MAP2K2, MAP3K1, MAP3K13, MDC1, MED12, MEF2B, MEN1, MGA, MYCN, NCOA3, NCOR1, NF1, NOTCH2, NOTCH3, NTRK1, PAK5, PBRM1, PDGFRA, PIK3CA, PIK3CG, PIK3R2, PMS1, PREX2, PRKAR1A, PTPRS, PTPRT, RAD54L, RASA1, RB1, RBM10, RNF43, ROS1, RPTOR, RTEL1, RUNX1, RYBP, SETD2, SMAD3, SMARCA4, SPEN, SPOP, TAP1, TERT, TP53BP1, TSC1, TSC2, U2AF1, UPF1, YES1

Column: cd-24-0286_supplementary_tables_s1-s13_suppst1.xlsx-S7-Unnamed_1
Genes (94): AGO1, AGO2, ANKRD11, ARID1A, AXIN2, BAP1, BCL6, BCOR, BRCA2, CARD11, CCND1, CCND2, CD276, CDC42, CDK4, CDK6, CDK8, CHEK2, CREBBP, CRKL, CSF3R, CXCR4, CYSLTR2, DNMT3A, EGFR, EPHA3, EPHB1, ERBB3, ERCC5, ERRFI1, ETV1, FANCA, FAT1, FGF19, FGF3, FGF4, FGFR3, FLT1, FLT3, FOXF1, FOXP1, GLI1, H3-5, HGF, HRAS, IGF2, IKBKE, IKZF1, IL10, INHBA, INPP4A, KDM5A, KMT2D, KRAS, LATS2, MAD2L2, MAPK1, MDM2, MDM4, MEN1, MET, MITF, MSI1, MST1, MST1R, MTOR, MYC, MYCL, NSD2, PIK3C2G, PIK3CD, PIK3CG, PLCG2, PMS2, POLE, PTPN11, RAC1, RB1, RECQL, RECQL4, RPS6KA4, RTEL1, RYBP, SDHB, SESN2, SETD2, SH2B3, SMARCB1, SMARCD1, SMO, SPEN, STK40, TGFBR2, TP63

Column: cd-24-0286_supplementary_tables_s1-s13_suppst1.xlsx-S9-Unnamed_14
Genes (2008): A2M, AAAS, ABCC1, ABCC4, ABCC5, ABCC8, ABCC9, ABCD2, ABCF3, ABHD5, ABHD6, ABI3BP, ABTB2, ABTB3, ACAD11, ACAD9, ACAT1, ACBD5, ACCS, ACCSL, ACE2, ACKR2, ACKR4, ACOT13, ACSM4, ACSS3, ACTL6A, ACTL8, ACTRT1, ACVR1, ACVR1B, ACVR2B, ADAM28, ADAM29, ADAMTS12, ADAMTS16, ADAMTS20, ADAMTS8, ADAMTS9, ADAMTSL3, ADCY5, ADCY8, ADCYAP1R1, ADGRF1, ADGRF5, ADGRG7, ADGRL3, ADGRV1, ADIPOR2, ADORA1, AEBP2, AFF2, AFG1L, AGAP2, AHNAK, AHR, AKAP14, AKAP3, ALCAM, ALDH1L1, ALDH2, ALDH3B1, ALG10, ALG10B, ALG1L2, ALPK1, ALX1, AMBRA1, AMER2, AMFR, AMIGO2, AMMECR1, AMN1, AMOTL1, ANAPC7, ANGEL1, ANKRD13A, ANKRD28, ANKRD33, ANKRD39, ANKRD46, ANKS1A, ANKS1B, ANKUB1, ANO1, ANO10, ANO2, ANO3, ANO4, ANO5, ANO6, ANO9, ANXA13, ANXA7, AP2A2, AP4E1, APC, APEH, APLP2, APOBEC1, APOBEC3A_B, AQP11, AQP6, ARB2A, ARF1, ARF4, ARHGAP20, ARHGAP26, ARHGAP31, ARHGAP32, ARHGAP42, ARHGEF12, ARHGEF17, ARHGEF28, ARHGEF3, ARID2, ARIH2, ARL13B, ARL14EP, ARL4A, ARL6IP5, ARMC8, ARMCX5-GPRASP2, ARPC4, ARPP21, ARRB1, ARSB, AS3MT, ASB11, ASB8, ASXL3, ATF1, ATF7, ATF7IP, ATG13, ATG2A, ATG3, ATG7, ATG9B, ATM, ATP11B, ATP13A4, ATP1B3, ATP23, ATP2A2, ATP2B1, ATP2B2, ATP2C1, ATP5MC2, ATP5MG, ATP6AP2, ATP6V0D2, ATP6V1A, ATP7B, ATP8B1, ATP8B4, ATR, ATRIP, ATXN2, ATXN7, ATXN7L3B, AVPR1A, AZI2, B3GLCT, B3GNT5, BAALC, BAZ2B, BBOX1, BBS1, BBX, BCAT1, BCDIN3D, BCHE, BCL2L13, BCL2L14, BCL6, BCL7A, BDH1, BDP1, BET1, BHLHA9, BHLHE40, BHLHE41, BICC1, BICD1, BIRC3, BLVRA, BMAL1, BMAL2, BMP15, BNC2, BOC, BORCS5, BRCA2, BRINP3, BRPF1, BRSK2, BSN, BTBD3, BTF3L4, BTG4, BUB1B, BUB3, BUD13, C10orf67, C11orf24, C11orf65, C11orf87, C11orf97, C12orf42, C12orf75, C1S, C1orf116, C2CD3, C2CD5, C3orf38, C3orf49, C3orf52, C3orf70, C3orf80, C5orf15, C5orf34, C9orf152, CAAP1, CACNA1C, CACNA1D, CACNA2D1, CACNA2D2, CACNA2D3, CACNG2, CADM1, CADM2, CADPS, CALCA, CAMK1, CAMK1D, CAMK2N2, CAMK4, CAMP, CAMSAP3, CAND1, CAND2, CAPN5, CAPRIN1, CAPZA1, CARD11, CARMIL1, CARNS1, CARS1, CASK, CASP12, CASR, CATSPERZ, CAV3, CBL, CBLB, CBX5, CBX6, CCDC12, CCDC14, CCDC169, CCDC169-SOHLH2, CCDC34, CCDC50, CCDC54, CCDC73, CCDC77, CCDC80, CCDC81, CCDC88B, CCDC91, CCDC92, CCK, CCKBR, CCL28, CCM2L, CCNB1, CCND1, CCND2, CCND3, CCNG1, CCNH, CCNL1, CCR2, CCR3, CCR4, CCS, CCSER1, CCZ1B, CD151, CD163, CD163L1, CD164, CD200, CD248, CD44, CD5, CD58, CD6, CD63, CD69, CD81, CD82, CD86, CD9, CD96, CD99, CDC25A, CDC42BPG, CDCA3, CDCP1, CDH17, CDH18, CDH20, CDH22, CDH26, CDH6, CDH7, CDH9, CDIN1, CDK14, CDK17, CDK5RAP1, CDON, CDV3, CECR2, CELF1, CELF6, CELSR3, CEP126, CEP164, CEP295, CEP70, CEP97, CERK, CFAP20DC, CFAP251, CFAP44, CFAP68, CFAP92, CGA, CGNL1, CHCHD4, CHCHD6, CHDH, CHID1, CHKA, CHL1, CHORDC1, CHPT1, CHRDL2, CHRM3, CHST11, CHST13, CHST2, CHSY3, CIMIP7, CISH, CITED2, CKAP4, CKAP5, CLASP2, CLDN10, CLDN11, CLDN18, CLEC2B, CLEC2D, CLEC2L, CLINT1, CLRN1, CLSTN2, CLYBL, CMAS, CMC1, CMIP, CMSS1, CMTM6, CMTM7, CMTM8, CNBD1, CNKSR2, CNMD, CNOT10, CNOT4, CNTLN, CNTN1, CNTN3, CNTN4, CNTN5, CNTN6, CNTNAP2, CNTNAP5, COBL, COL22A1, COL6A5, COL6A6, COL7A1, COL8A1, COLQ, COMMD9, COPB1, COPG1, CPB1, CPLANE1, CPM, CPNE4, CPNE8, CPQ, CPSF2, CPSF6, CPT1A, CPVL, CPXCR1, CRADD, CRBN, CREBL2, CRTAP, CRY1, CRY2, CSF3R, CSMD3, CSPG5, CSRP2, CSTA, CSTPP1, CTDSPL, CTHRC1, CTIF, CTNNA3, CTNNB1, CTNND2, CTPS2, CTR9, CTSC, CTSW, CUL3, CUL4A, CWF19L2, CXCR5, CXorf51A, CYFIP1, CYP3A4, CYP8B1, DACH1, DAG1, DAGLA, DAPK1, DAW1, DAZAP2, DAZL, DBX1, DBX2, DCAF1, DCAF16, DCAF4L2, DCBLD2, DCLK1, DCLK3, DCN, DCP1A, DCP2, DDB1, DDIAS, DDX10, DDX11, DDX18, DDX19B, DENND2A, DENND2B, DENND3, DENND5A, DENND5B, DENND6A, DEPDC1B, DEPDC7, DERA, DGKG, DGKH, DHFR, DHRSX, DHX37, DICER1, DIDO1, DIP2B, DIPK2A, DLAT, DLEC1, DLG2, DLGAP4, DMD, DNAAF5, DNAH12, DNAJB6, DNAJC13, DNAJC19, DNAJC24, DNASE1L3, DNM1L, DOCK3, DPPA2, DPY19L2, DPY19L4, DPYSL3, DRAM1, DRC8, DRC9, DRD1, DRD3, DSCAM, DSCAML1, DTNBP1, DTX1, DUSP26, DUSP6, DUSP8, DUSP9, DVL3, DYNC1LI1, DYNC2I1, DYRK2, DYRK4, DZIP3, E2F7, EAF2, EBF4, EBLN2, ECT2, EDA, EDARADD, EDEM1, EEFSEC, EFHB, EFNB1, EGFLAM, EGFR, EHBP1L1, EIF1B, EIF2S2, EIF3F, EIF4A2, EIF4E3, EIF4G2, EIF4H, ELAVL2, ELF5, ELK3, ELL2, ELMOD1, ELOVL5, ELP4, ENOX1, ENPP2, ENTPD3, EOMES, EPB41L4A, EPHA3, EPHA6, EPHB1, EPHB3, EPS8, EPSTI1, ERC1, ERC2, ERP27, ESCO1, ESYT1, ETNK1, ETS1, ETV1, ETV5, ETV6, EXOC2, EXPH5, EXT2, F2RL1, FAABTP, FADD, FADS2, FAF2, FAM133A, FAM174A, FAM180B, FAM181B, FAM186A, FAM186B, FAM194C, FAM216A, FAM222A, FAM234B, FAM47A, FAM76B, FAM9C, FANCD2, FANCF, FAR1, FAR2, FARS2, FAS, FAT3, FBLN2, FBP1, FBP2, FBXL14, FBXL17, FBXL2, FBXO32, FBXO40, FBXW11, FBXW7, FCHSD2, FER1L6, FERD3L, FERRY3, FEZ1, FGD4, FGD5, FGD6, FGF1, FGF10, FGF12, FGF13, FGF19, FGF20, FGF3, FGF4, FGF6, FHIT, FHOD3, FJX1, FKBP5, FKBP9, FLNB, FLOT1, FLT1, FMNL3, FNBP4, FNDC3A, FNDC3B, FOLH1, FOXJ2, FOXK1, FOXO1, FOXP1, FOXP2, FRMD4B, FRMD8, FRMPD4, FRS2, FSTL1, FSTL5, FTH1, FXR1, FXYD6, FYCO1, FYTTD1, FZD6, GAB2, GABRG3, GABRR3, GADL1, GAGE1, GALM, GALNT13, GALNT15, GALNT18, GALNT8, GAP43, GARRE1, GAST, GATA2, GBE1, GDF6, GDPD5, GEMIN8, GFM1, GGTLC1, GHITM, GK, GK5, GLB1, GLIPR1, GLIPR1L2, GLTP, GMNC, GMNN, GMPS, GNB4, GNG7, GNS, GOLGA4, GOLGB1, GOLIM4, GOLM1, GON4L, GP9, GPC3, GPC5, GPC6, GPD1L, GPR107, GPR143, GPR149, GPR150, GPR156, GPR158, GPR160, GPR180, GPR19, GPR27, GPR63, GPR82, GPR87, GRAMD1B, GRAMD1C, GRIA4, GRIK3, GRIK4, GRIN2B, GRIP1, GRK2, GRK4, GRK7, GRM2, GRM7, GRP, GRTP1, GSG1, GSK3B, GSTA3, GTF2E1, GTF2H1, GUCY1A2, GULP1, GXYLT1, GYG1, GYS2, H1-10, H1-7, H2AC11, H2BC11, H3-5, HACD2, HACE1, HACL1, HAL, HAPLN1, HARBI1, HCN1, HDAC2, HDAC6, HDDC2, HECW2, HEG1, HES1, HEXA, HHATL, HHLA2, HINT1, HMCES, HMGA2, HNF4G, HNRNPA3, HNRNPH1, HOMER1, HOXA1, HPR, HPSE2, HPX, HRAS, HRG, HSD17B10, HSD17B12, HSD17B4, HSD17B6, HSPA12A, HTR1A, HTR1F, HTR3C, HTR3E, ID2, IDO2, IFITM5, IFT122, IFT57, IFT88, IFTAP, IGF2, IGF2BP2, IGLL1, IGSF11, IL10, IL17RB, IL17RC, IL17RD, IL20RB, IL21R, IL24, IL2RA, IL5RA, ILDR1, ILK, IMMP1L, IMPG2, INAVA, INCENP, INHBC, INS-IGF2, INSC, INSIG1, INSYN2B, INTS4, INTS6, IP6K1, IPO5, IPO7, IPO8, IPPK, IQCB1, IQCF1, IQCF2, IQCJ-SCHIP1, IQGAP2, IQSEC1, IQSEC3, IRAG1, IRAG2, IRAK4, ITFG2, ITGA1, ITGA9, ITGB5, ITGB8, ITPR1, ITPR2, ITPRIPL1, JADE2, JAZF1, JMY, JPH4, JRKL, JUP, KALRN, KANK2, KANSL2, KAT2B, KAT6B, KATNAL1, KBTBD12, KBTBD3, KBTBD8, KCNA4, KCNA5, KCNA6, KCNAB1, KCNC1, KCNC2, KCND2, KCNH8, KCNIP4, KCNK4, KCNK9, KCNMB2, KCNN2, KCNQ1, KCNS2, KCNT2, KCNV1, KDM2B, KDM4D, KDM5A, KDM5C, KIAA0930, KIAA1210, KIAA1549, KIAA1549L, KICS2, KIF11, KIF15, KIF18A, KIF21A, KIF25, KIF2B, KIF4A, KIF5A, KIF9, KITLG, KLC4, KLF12, KLF15, KLF4, KLHL13, KLHL18, KLHL2, KLHL24, KLHL38, KLHL42, KLHL6, KLRF1, KLRF2, KLRG1, KLRK1, KMT2D, KMT5B, KNSTRN, KPNA1, KRAS, KRT2, KRT78, KRT8, KRTAP5-3, KSR2, LACTB, LAMP3, LAPTM4B, LARP1B, LARP4, LATS1, LATS2, LAX1, LCP1, LCTL, LDLRAD3, LEKR1, LEMD3, LETMD1, LGALS7B, LGR4, LGR5, LGR6, LHFPL1, LHFPL4, LHFPL6, LIMA1, LIPH, LMCD1, LMLN, LMNB1, LMNTD1, LMO1, LMO2, LMO3, LNPEP, LPP, LPXN, LRCH1, LRIG1, LRIG3, LRP1, LRP12, LRP4, LRP5, LRR1, LRRC2, LRRC30, LRRC3B, LRRC4C, LRRC70, LRRFIP2, LRRIQ1, LRRK2, LRRN1, LSAMP, LSG1, LSP1, LTO1, LUZP2, LYZL1, LZTFL1, M6PR, MACROD1, MAD1L1, MAD2L1BP, MADD, MAGEA11, MAGEB10, MAGEB17, MAGEB18, MAGEB2, MAGED4, MAGEE1, MAGEF1, MAGI1, MAGOHB, MAJIN, MALRD1, MAML2, MANSC1, MAP3K13, MAP4, MAP6, MAP7D2, MAPKAPK3, MAPRE1, MARK2, MAT2B, MATN2, MB21D2, MBNL1, MBOAT2, MCC, MCCC1, MCF2L2, MCPH1, MCTP1, MDGA2, MDH1B, MDM4, ME3, MECOM, MED12L, MED13L, MEF2D, MEGF11, MEI4, MELK, MEOX2, METTL15, METTL25, METTL4, METTL6, MFF, MFN1, MFSD1, MGAT4C, MGLL, MGP, MGST1, MICAL2, MICALL2, MIPEP, MISFA, MISO1, MITF, MKRN2, MKRN2OS, MLF1, MLH1, MLLT10, MMD2, MME, MMP16, MMP8, MN1, MOBP, MOGAT2, MON1A, MORC2, MOSPD2, MPC1L, MPHOSPH9, MPPED2, MRAP2, MRAS, MRE11, MRGPRX2, MRPL21, MRPL23, MRPL3, MRPL47, MRPL51, MRPS30, MS4A10, MS4A13, MS4A3, MS4A6E, MSANTD4, MSC, MSH3, MSI2, MTCH2, MTMR14, MTMR9, MTNR1B, MTUS2, MUC19, MUC2, MUC4, MUC5B, MUC6, MUS81, MXRA5, MYBPC1, MYCBP2, MYEOV, MYH11, MYH15, MYLIP, MYLK, MYO18B, MYO3B, MYO7A, MYRIP, MZT1, NAA50, NAALADL2, NADK2, NADSYN1, NAGK, NALCN, NALF1, NAP1L3, NATD1, NAV2, NAV3, NBEA, NCAPD2, NCEH1, NCK1, NCKIPSD, NCR3LG1, NDUFA12, NDUFB4, NDUFC2-KCTD14, NDUFS4, NEBL, NECTIN3, NEDD1, NEK10, NEK11, NEK4, NEK7, NELL1, NELL2, NEU3, NFAT5, NGLY1, NHS, NICN1, NIPAL2, NIPSNAP2, NKTR, NKX2-5, NLGN1, NME9, NMNAT3, NMUR2, NOC4L, NOCT, NPAS3, NPHP3, NPR3, NR1D2, NR1H3, NR1H4, NR1I2, NR1I3, NR4A1, NR5A2, NRP1, NRROS, NSMCE2, NT5C1B, NT5M, NTF3, NTM, NTMT2, NTS, NUCB2, NUDCD3, NUFIP1, NUP160, NUP205, NUP210, NUP210L, NUP58, NUP98, NXPE2, NXPE4, OCA2, OCIAD2, OCM2, ODF1, OGFRL1, OGG1, OLFML1, OPA1, OPCML, OPRD1, OR10A2, OR10K2, OR10Q1, OR10V1, OR1S2, OR4A47, OR4C12, OR4C13, OR51E2, OR51F1, OR51S1, OR52B6, OR52E4, OR52N2, OR56A3, OR56B4, OR5AC2, OR5AN1, OR5B21, OR5H14, OR5H6, OR5L2, OR6C4, OR8B12, OR8B8, OR8J3, OR8K3, OR9K2, OR9Q1, OS9, OSBPL10, OSBPL11, OSBPL1A, OSBPL8, OSGIN2, OSTN, OTOG, OTOL1, OVCH1, OVCH2, OXR1, OXSR1, P2RY1, P3H2, P4HA3, PABPC1, PACSIN3, PAIP1, PAK1, PAK2, PAK3, PALM2AKAP2, PAM, PAMR1, PANX1, PANX3, PARD3, PARP11, PARP9, PARVA, PATL1, PAX6, PBLD, PC, PCBP2, PCCA, PCCB, PCDH10, PCDH11X, PCDH15, PCDH17, PCDH20, PCDH9, PCDHAC2, PCDHB2, PCED1B, PDCD6IP, PDE12, PDE2A, PDE3A, PDE4D, PDHX, PDIA5, PDP1, PDS5B, PDSS2, PDX1, PDZD2, PDZRN3, PDZRN4, PELI2, PEX16, PEX5L, PFKFB4, PFKM, PGR, PHF12, PHF14, PHF21A, PHF6, PHF8, PHLDA1, PHLDB1, PHRF1, PHTF2, PI15, PICALM, PIGA, PIK3C2A, PIK3C2B, PIK3C2G, PIK3CA, PIK3CB, PIK3R5, PIN4, PIP4K2C, PIR, PITPNC1, PIWIL4, PJA2, PKP2, PKP3, PLA2G10, PLAAT1, PLCH1, PLCL2, PLCXD2, PLD1, PLEKHA5, PLEKHA7, PLEKHB1, PLEKHG7, PLEKHO2, PLIN5, PLOD2, PLS1, PLSCR2, PLSCR4, PLSCR5, PLXNA1, PLXNA2, PLXNB3, PLXNC1, PLXND1, PMVK, PNPLA1, POC1A, POC1B-GALNT4, PODXL2, POGLUT1, POLD3, POLR1D, POLR1F, POLR3B, POPDC1, POU1F1, POU2AF2, POU3F4, POU6F1, POU6F2, PPARG, PPFIA1, PPFIBP1, PPFIBP2, PPHLN1, PPM1H, PPM1L, PPM1M, PPP1CC, PPP1R12A, PPP1R2, PPP1R2C, PPP1R35, PPP2R3A, PPP4R1, PPP4R3C, PPP6R3, PRB3, PRCP, PRDM11, PRDX5, PRELID2, PRH1, PRICKLE1, PRICKLE2, PRKAR2A, PRKCD, PRKCI, PRMT3, PRMT8, PROS1, PROSER2, PRPF40B, PRR15, PRR23B, PRR23E, PRR4, PRRG1, PRSS23, PRUNE2, PRXL2C, PSKH2, PSMA1, PSMD2, PSMD6, PTDSS2, PTGER2, PTGER4, PTH1R, PTHLH, PTK7, PTPMT1, PTPN11, PTPN3, PTPN5, PTPRD, PTPRF, PTPRG, PTPRK, PTPRO, PTPRQ, PXK, PXYLP1, PYDC2, PYM1, PYROXD1, PYY, QRICH1, R3HDM2, RAB30, RAB38, RAB39A, RAB3C, RAB3IP, RAB43, RAB5A, RAB6A, RAB7A, RABGAP1L, RABL3, RAD18, RAD51AP1, RAD54L2, RAF1, RALGAPB, RALGPS1, RALY, RALYL, RANBP17, RAP1B, RAP2B, RARB, RASA2, RASSF10, RASSF3, RASSF8, RASSF9, RBBP6, RBFOX1, RBM44, RBM5, RBM6, RBMS2, RBMS3, RBP2, RBSN, RCAN2, RCN1, RDH16, RDX, REDIC1, REM1, RERG, RERGL, RETREG1, RFT1, RFTN1, RFX4, RFXAP, RGCC, RGL3, RGMB, RGS22, RGS7BP, RHBDD2, RHOA, RHOD, RIMKLB, RIMS1, RIMS2, RIPOR2, RLIG1, RLIM, RMDN1, RMP64, RND1, RNF13, RNF168, RNF169, RNF170, RNF19A, RNF4, RNF41, RNF6, RNF7, RNF8, RNGTT, ROBO1, ROBO2, ROBO3, ROCK1, ROPN1, RPAP3, RPH3A, RPL24, RPL32, RPLP2, RPN1, RPS6KA2, RPS6KC1, RPUSD1, RPUSD4, RRAS2, RRM1, RRP8, RRP9, RSF1, RSPO2, RSRC1, RTN3, RTN4, RTP3, RTP4, RUBCN, RUFY3, RUVBL1, RXFP2, RXFP4, RYBP, RYK, RYR1, SAA1, SAA2-SAA4, SAA4, SAAL1, SAMD12, SATB1, SAXO6, SBF2, SBK1, SBNO1, SC5D, SCEL, SCGB1C1, SCGB2A1, SCGB3A2, SCHIP1, SCML4, SCN10A, SCN11A, SCN5A, SCN8A, SCN9A, SCYL1, SEC22C, SEC61A1, SELENOK, SEMA3F, SEMA5B, SEMA6D, SENP5, SENP7, SERBP1, SERGEF, SERP1, SERPINE3, SERPINH1, SETBP1, SETD2, SETD5, SETMAR, SFMBT1, SFMBT2, SFRP1, SGCD, SGCZ, SGO1, SGSM1, SH2B3, SH2D1A, SH3BP5, SH3PXD2B, SH3RF3, SHANK2, SHOX2, SHQ1, SHROOM2, SI, SIAH2, SIDT2, SIGIRR, SIK2, SINHCAF, SKIL, SLC10A2, SLC11A2, SLC12A8, SLC13A2, SLC15A2, SLC15A3, SLC15A5, SLC16A7, SLC17A6, SLC1A2, SLC22A12, SLC22A8, SLC23A1, SLC25A18, SLC25A20, SLC25A21, SLC25A26, SLC25A36, SLC25A38, SLC25A45, SLC25A46, SLC29A2, SLC2A13, SLC2A14, SLC35A5, SLC35C1, SLC35F3, SLC37A4, SLC38A1, SLC38A10, SLC38A3, SLC38A4, SLC38A9, SLC41A2, SLC41A3, SLC49A4, SLC4A7, SLC5A7, SLC5A8, SLC6A1, SLC6A11, SLC6A15, SLC6A5, SLC6A6, SLC7A14, SLC9A9, SLCO1A2, SLCO1B1, SLCO1B3, SLCO1C1, SLCO3A1, SLIT1, SLIT2, SLITRK6, SLMAP, SLN, SMARCA1, SMARCC1, SMCO4, SMG6, SMYD3, SNCAIP, SND1, SNRK, SNTN, SNX15, SNX18, SNX29, SNX31, SNX32, SNX4, SNX9, SORBS1, SORL1, SOX14, SOX5, SOX6, SOX9, SP1, SPA17, SPAST, SPATA16, SPECC1L, SPEF2, SPI1, SPIC, SPINK8, SPNS3, SPON1, SPPL3, SPRY1, SPSB4, SPTBN1, SPTBN2, SPTBN4, SPTSSB, SREK1IP1, SRF, SRGAP1, SRGAP2C, SRGAP3, SRRM3, SRRM4, SS18L2, SSPN, SST, SSUH2, ST3GAL4, ST8SIA4, STAB1, STAC, STAG1, STARD13, STARD8, STIM1, STIMATE-MUSTN1, STIP1, STK3, STK33, STK38L, STT3B, STXBP5L, STYK1, SUCLG2, SULF1, SUMF1, SV2C, SVOP, SWAP70, SYN2, SYNE3, SYNPO, SYNPR, SYT1, SYT10, SYT12, SYT13, SYT2, SYT7, SYTL2, TAB1, TAB3, TAF7L, TAFA1, TAFA2, TAFA4, TAGLN3, TAMM41, TANK, TARS1, TAS2R1, TAS2R42, TAS2R7, TBC1D15, TBC1D23, TBC1D2B, TBC1D4, TBC1D5, TBCCD1, TBCEL, TBK1, TBL1XR1, TBX22, TBXT, TCAIM, TCEAL1, TCEAL2, TCF7L1, TCP11L1, TEAD1, TECPR2, TENM2, TENM4, TENT4A, TEX11, TEX264, TFAP2E, TFCP2, TFG, TFRC, TGFBR3, TGIF2LX, THBS4, THEM4, THRB, THSD4, THSD7A, THSD7B, THUMPD3, TIGAR, TIMCC, TIMM10, TIMM17B, TIMM8A, TIMMDC1, TIRAP, TKT, TLL1, TLN2, TM4SF18, TMC5, TMCC1, TMCC3, TMEM108, TMEM117, TMEM126A, TMEM132A, TMEM158, TMEM161B, TMEM196, TMEM216, TMEM217, TMEM267, TMEM39A, TMEM40, TMEM42, TMEM45A, TMEM74, TMEM80, TMEM94, TMIE, TMPO, TMPPE, TMPRSS13, TMPRSS15, TMPRSS4, TMPRSS5, TMPRSS7, TMPRSS9, TMSB4X, TMT1A, TMTC1, TMTC2, TNFRSF21, TNIK, TNK2, TNNT3, TNS3, TOLLIP, TOMM70, TOP1, TOPAZ1, TP53AIP1, TP63, TPRA1, TRA2B, TRAK1, TRANK1, TRH, TRHDE, TRIL, TRIM13, TRIM2, TRIM21, TRIM3, TRIM33, TRIM36, TRIM42, TRIM59, TRIM63, TRIM71, TRIO, TRNT1, TRPC1, TRPC6, TRPM5, TRPV1, TRPV4, TRUB1, TSC22D1, TSC22D2, TSEN2, TSLP, TSPAN11, TSPAN18, TSPAN31, TSPAN4, TSPAN8, TSPAN9, TTC1, TTC14, TTC17, TTC21A, TUB, TUBA1A, TUBA1C, TUBGCP3, TULP3, TWF1, TXNRD1, U2SURP, UBASH3B, UBE2E1, UBE2E2, UBE2W, UBL4A, UBP1, UBXN7, UCHL1, UCP2, UGP2, UGT3A1, ULK1, ULK4, UMPS, UNC93B1, USF3, USH1C, USH2A, USP13, USP15, USP19, USP4, USP44, USP49, USP9X, UVRAG, VCAN, VCL, VCPIP1, VCX, VCX3A, VDR, VEGFC, VEPH1, VGLL3, VGLL4, VIPR1, VPS13B, VPS13D, VPS33A, VPS36, VPS37C, VPS8, VSTM5, VWC2, VWF, WAC, WASHC4, WASHC5, WBP11, WDFY2, WDR36, WDR4, WDR45, WDR48, WDR49, WDR53, WDR75, WNK1, WNT11, WNT5A, WNT5B, WNT7A, WSCD2, WT1, WTIP, WWC1, WWP1, WWTR1, XAF1, XKR6, XKRX, XPC, XPO1, XRRA1, XXYLT1, YAP1, YBX3, YEATS4, YIPF6, YWHAZ, YY1, ZAN, ZBBX, ZBTB20, ZBTB32, ZBTB38, ZBTB8A, ZC3H12B, ZC3H7B, ZC4H2, ZCCHC2, ZCWPW2, ZDHHC15, ZDHHC17, ZDHHC3, ZFC3H1, ZFTA, ZHX2, ZIC4, ZKSCAN7, ZMYM4, ZMYM5, ZNF143, ZNF148, ZNF165, ZNF215, ZNF284, ZNF341, ZNF35, ZNF385D, ZNF445, ZNF502, ZNF550, ZNF557, ZNF589, ZNF608, ZNF609, ZNF621, ZNF639, ZNF641, ZNF660, ZNF664, ZNF70, ZNF706, ZNF714, ZNF80, ZNF804B, ZNF81, ZNF839, ZNF860, ZPLD1, ZPR1, ZSWIM6, ZXDA
